Source: Rummagene, which extracts columns of genes from supplementary tables. Genes are given as human symbols even where the study used another organism, and not in the table's order.

Genes (55): TMEM134 TPST1 GSN MYADM TMTC1 PROS1 CTHRC1 FBN1 STXBP1 CALU CYTL1 LRRC32 PLOD1 NID1 GPRC5B ADAMTS9 SLC2A3 TPM1 COL6A2 TCF4 FGFR1 MAP1B ARHGAP29 DCHS1 MCAM HSPG2 DIXDC1 GAS6 NES CNN3 ABL2 CLIC4 CALD1 CCDC80 BDKRB2 RBP7 ETS1 FAM43A CARD8 TUBB6 PXDN NFATC1 LGALS1 VWF CYP1B1 GMFG FSTL1 FN1 COL4A2 COL4A1 DPYSL2 ANXA5 CD99 COL18A1 NRP2
Column: JCMM-28-e18155-s006.docx-0-ID

Paper: PMC10907833
